Paper: PMC6686526
Source: Rummagene, which extracts columns of genes from supplementary tables. Genes are given as human symbols even where the study used another organism, and not in the table's order.

Column: 13229_2019_284_MOESM1_ESM.xlsx-Table_S1-Table_S1_List_of_439_known_intellectual_disability_ASD_genes_or_candidate_genes_tested_by_panel_resequencing
Caption: From 20**1**  Table S1. List of 439 known intellectual disability/ASD genes or candidate genes tested by panel resequencing. (XLSX 196 kb)
Genes (381): TAF2 HCFC1 KMT2A CACNA1D PMM2 NONO SLC6A1 CLIC2 WAC ALDH3A2 ST3GAL3 NR2F1 H3-3B ACY1 ZNF407 ACTB SMARCA2 HERC2 UPF3B MED25 LAS1L TMEM135 SETD2 HRAS TUSC3 ADRA2B PTPN11 CRBN PRMT7 ELP2 TRMT1 ADSL LINGO1 UNC80 SLC1A4 PRRT2 CAMK2G HDAC6 GPC4 CTNNB1 ZNF674 DNM1 ASXL3 KATNAL2 USP7 CTNND2 PUF60 SETD5 USP27X RAB3GAP2 OFD1 SKI SLC9A6 ELOVL4 CNNM2 SON LARP7 NFIX RBM10 SMARCE1 EIF2S3 RUSC2 FIBP PGAP1 CEP135 MBTPS2 ERLIN2 DPP6 PPM1D DDX1 TBC1D24 PCDH19 SLC9A9 SOX3 RAC1 AFF2 SNAP25 KAT6B TBR1 GATAD2B TNIK CACNA1F NEXMIF AFG2A NSUN2 PIGG SMAD6 CHD7 AP4B1 GRIN1 TRIO TBCK SMC1A FRMPD4 SOX5 WASHC5 KCNH1 SYNGAP1 NIPBL MAOA CDH15 FOLR1 MYT1L FAR1 SSR4 KLHL15 PHIP MAGEL2 ARID1A KCNJ10 RNF113A CHD8 CLIP1 SOBP SRD5A3 ACSL4 ADAT3 WDR45 SMARCA4 SYP GRIK2 AGTR2 HNRNPH2 EEF1A2 AHDC1 KANK1 GRIA1 TBL1XR1 KDM5C POGZ KIF7 DDX3X PIGV AP4E1 PIGT FOXG1 TAF1 DLG3 ZC3H14 TUBG1 KCNQ3 KAT6A LAMA1 CHD4 BRF1 FMN2 DOCK7 WDR62 SLC6A8 FLNA MED13L HTR7 COLEC11 PLP1 FBN1 GATM TMLHE MAGT1 TUBB2B SLC35A3 SMC3 RAD21 TRAPPC11 THOC6 AP3B2 ASNS DCX HCCS CHAMP1 SLC6A17 CACNA1G CAPN10 CCDC22 LRP2 VPS13B BRPF1 CADPS2 BCKDK TMCO1 RGS7 PGAP3 MANBA AP4M1 SRPX2 FOXP1 RLIM PIGL TSPAN7 RHEB EHMT2 COG6 MSL3 ACTG1 HIVEP2 PGK1 HNMT PIGO EBF3 CTDP1 ZNF526 MEF2C CDK5RAP2 ZDHHC9 CEP152 DHCR7 PACS1 KANSL1 CHD2 GMPPA KCNJ6 TCF4 ANK3 LAMP2 CRADD PIGC CLCN4 KCNQ2 PORCN CC2D1A PAFAH1B1 CAMTA1 TRAPPC9 SNX14 DCPS METTL23 C12orf57 UBE3B TCF20 AUTS2 WWOX CCBE1 PACS2 IMPA1 MASP1 DKC1 THOC2 ATP7A KIF5C CLPB LINS1 DLG4 CTCF NALCN SERPINA7 KIF1A TRIP12 RAB18 MAF ABCD1 FTSJ1 ARFGEF2 SLC16A2 ASXL1 ZMYND11 NSDHL PDHA1 STAG1 HPRT1 PQBP1 PRPS1 KIF11 PTCHD1 EML1 ATRX SCN8A ARX ASH1L ALG13 ZNF81 USP9X ADNP ASPM HERC1 NCOR2 CACNA1C RERE PPP1CB RAB40AL FERRY3 ZSWIM6 ZEB2 AP1S2 DHTKD1 PPP2R1A PIGA MBOAT7 SCN1A DOCK8 SOX11 KPTN FOXP2 VLDLR STIL MECP2 TLK2 CDK6 TECR PPP2R5D CKAP2L NAA10 EZH2 SHANK1 TMEM240 PSMD12 TIMM8A DIAPH1 RPL10 SLC2A1 HDAC8 FRRS1L TBC1D7 AP4S1 MCPH1 ZNF41 SZT2 SMARCB1 NDP HNRNPU SHROOM4 DYNC1H1 HSD17B10 ABCC9 FGD1 KLF7 OCRL TRMT10A GK DPAGT1 KIRREL3 CSNK2A1 BCL11A DPH1 AHI1 FAT4 JMJD1C ANKRD11 MBD5 IGBP1 ATP6V1B2 UPB1 DCHS1 ZC4H2 BRWD3 SMS MAN1B1 ZMYM6 HNRNPK GRIA3 TTI2 CNKSR2 DEAF1 ARID1B ERCC6 NDST1 PGAP2 MID1 SCN2A CPAP POMGNT1 KMT2D CDKL5 KDM6A NHS TUBA1A SLC39A8 CYB5R3 TELO2 SATB2 GPC3 WDR73 ARID2 PAX6 HECW2 TRAF7 TRPC5 IQSEC2 TUBB3 DNMT3A ATP6AP2 NLGN4X SYNCRIP
